Paper: PMC7434773
Source: Rummagene, which extracts columns of genes from supplementary tables. Genes are given as human symbols even where the study used another organism, and not in the table's order.

Column: 42003_2020_1190_MOESM5_ESM.xlsx-main_sym_gene-Unnamed_1
Caption: results for the DisGeNet search query ‘viral respiratory infection’ are available in Supplementary Data **5**  Supplementary Data 5
Genes (1128): ABCA1 ABCA3 ABCB1 ABCB11 ABCB4 ABCC2 ABCC4 ABCC8 ABCG2 ABCG5 ABCG8 ABL1 ABO ACAD9 ACADL ACADM ACADVL ACAT1 ACE ACE2 ACHE ACOT8 ACP2 ACSF3 ACTN3 ACVRL1 ADA ADA2 ADAM17 ADAMTS13 ADCY6 ADH1B ADIPOQ ADIPOR1 ADIPOR2 ADORA1 ADORA2A ADRB2 ADRM1 AFP AGA AGK AGRP AIFM1 AIM2 AIP AIRE AK2 AKR1D1 AKT1 ALAD ALAS2 ALB ALDH18A1 ALDH2 ALDH7A1 ALDOB ALG11 ALG3 ALPL AMPD1 ANG ANKS1B ANO5 ANTXR2 AP1S1 APC APOB APOBEC3A APOBEC3G APOE APP APRT AQP2 ARCN1 ARG1 ARMC5 ARRB2 ARVCF ARX ASIC3 ASL ASPG ASS1 ATM ATP11A ATP12A ATP1A1 ATP1A2 ATP4A ATP6V0A4 ATP7A ATP8B1 ATRX ATXN2 AVP AVPR2 AZI2 B2M B3GAT1 BAZ1B BCKDHA BCKDHB BCL10 BCL2 BCL6 BCR BDKRB2 BDNF BID BIRC3 BLM BLNK BMPER BMPR1A BMPR2 BOLA3 BRAF BRCA1 BRCA2 BTD BTK BTNL2 C1QL3 C4A C9orf72 CA5A CACNA1A CACNB4 CALCA CALM1 CALM2 CALM3 CARTPT CASP3 CASP8 CASP9 CASQ1 CASQ2 CASR CAV1 CAV2 CAV3 CAVIN1 CCDC78 CCK CCL2 CCL5 CCM2 CCN2 CCND1 CCNF CCR1 CCR6 CD14 CD160 CD19 CD27 CD3D CD40LG CD55 CD69 CD79A CD79B CDA CDAN1 CDC42 CDC45 CDC6 CDC73 CDH15 CDH23 CDKN1A CDKN1B CDKN2A CDKN2B CDKN2C CDT1 CEACAM5 CEL CES1 CES2 CFAP410 CFH CFTR CHAT CHCHD10 CHD7 CHMP2B CHN1 CHPT1 CHRNA3 CHRNA4 CHRNA6 CHRNA7 CHRNB2 CHRNB3 CHRNB4 CHRND CHRNE CLCN2 CLCN5 CLDN16 CLDN2 CLEC2D CLIP2 CNBP CNNM2 CNOT1 CNR1 CNR2 CNTNAP1 COA5 COA7 COA8 COCH COL11A1 COL11A2 COL1A1 COL2A1 COL3A1 COL6A2 COMT COQ7 COX10 COX14 COX20 COX6B1 CPA1 CPB1 CPB2 CPE CPN1 CPOX CPS1 CPT1A CPT2 CR2 CREB1 CREBBP CRH CRHR1 CRHR2 CRLF1 CRP CSF2 CSF2RA CSF2RB CSF3 CSPP1 CTLA4 CTNNB1 CTNS CTRC CTSB CX3CR1 CXCL8 CYB5R3 CYBA CYBB CYLC2 CYLD CYP11A1 CYP11B2 CYP1A2 CYP21A2 CYP24A1 CYP27A1 CYP2A6 CYP2B6 CYP2C19 CYP2D6 CYP2E1 CYP3A4 CYP7B1 DAO DAXX DBI DBT DCAF7 DCLRE1C DCTN1 DDB2 DDC DES DGAT1 DGUOK DHCR7 DHDDS DHFR DIS3L2 DKK1 DLD DLEC1 DMD DMPK DNA2 DNAAF3 DNAH7 DNAI1 DNAJC6 DNASE1L3 DNMT3B DOK7 DOLK DPM1 DPP9 DPYD DRC4 DRD2 DROSHA DSC2 DSP DST DUOX2 DUOXA2 E2F1 ECE1 EDA EDN3 EDNRA EDNRB EEF1A2 EFTUD2 EGF EGFR EGR2 EIF2AK4 EIF3K ELANE ELN ELP1 ENG ENO3 ENTPD1 EP300 EPCAM EPHA4 EPO EPOR ERAP1 ERBB2 ERBB4 ERCC1 ERCC2 ERCC3 ERCC4 ERCC5 ETFA ETFB ETFDH EWSR1 EXO1 F12 F2RL1 F5 F8 FAAH FAM13A FAM20C FAN1 FAP FAS FASLG FASN FASTKD2 FBN2 FBP1 FBXW10 FBXW10B FEV FGF19 FGF23 FGFR1 FGFR2 FGFR4 FH FIG4 FKRP FLNA FLNC FMR1 FOXE1 FOXF1 FOXP1 FOXP3 FOXRED1 FSHB FSHR FUS GAA GALC GALE GALT GAST GATA1 GATA2 GBA1 GCDH GCG GCGR GCH1 GCK GDE1 GDF15 GDNF GFPT1 GFRA2 GHRL GHSR GIP GLA GLB1 GLE1 GLI2 GLP1R GMNN GNA11 GNAS GNB3 GNRH1 GNS GP1BB GPC3 GPHN GPI GPNMB GPR101 GPR35 GPT GSTM1 GSTP1 GSTT1 GSTZ1 GTF2I GTF2IRD1 GUCY2C GYG1 H2AX HADH HADHA HADHB HBA1 HBA2 HBB HDGFL2 HESX1 HFE HGSNAT HIRA HLA-B HLA-C HLA-DPB1 HLA-DRB1 HLCS HMBS HMGB1 HMGCL HMGCR HMGCS2 HNF1A HNF4A HNRNPA1 HPRT1 HPS1 HRAS HSD11B2 HSD3B2 HSD3B7 HSF1 HTR1A HTR1B HTR2A HTR2B HTR2C HTR3A HTR3B HTR3C HTR3D HTR3E HTR4 HTR7 HTRA1 HTRA2 IAPP ICAM2 ICOS IDO1 IDS IFI27 IFNA1 IFNA13 IFNA2 IFNG IFT52 IGF2 IGFBP3 IGH IGLL1 IKZF1 IL10 IL11 IL12A IL12B IL17A IL17D IL17F IL1A IL1B IL1RN IL2 IL22 IL23R IL2RG IL33R IL36RN IL4 IL4R IL6 IL6R IL7R INS INSR INSRR IRF5 IRF8 ISCU ITGB3 IVD IYD JAK2 JAK3 JMJD1C JPH2 JPT1 JUP KAT6A KCNA1 KCNA3 KCNJ1 KCNJ11 KCNJ6 KCNQ2 KCNQ5 KIF1B KIF23 KIT KLB KLHL1 KLK4 KLRB1 KLRC4 KNG1 KRAS KRIT1 KRT8 LACC1 LAMA2 LAMA3 LAMB3 LAMC2 LBR LCK LCT LDHA LDLR LDLRAP1 LEP LEPR LGALS3 LGI4 LHX3 LHX4 LIFR LIG4 LIMK1 LIPA LMNA LPIN1 LPIN2 LPL LRP5 LRPAP1 LRRC8A LTF LYRM4 LYST LYZ MAGEL2 MALT1 MAP3K7 MAPK14 MAPK3 MATR3 MAX MBL2 MC4R MCCC1 MCCC2 MCM6 MDH2 MEF2C MEFV MEGF10 MEN1 MET MGME1 MIF MIP MLH1 MLH3 MLX MLYCD MMAA MMAB MMACHC MMADHC MME MMP9 MMS19 MMUT MPI MPL MPO MPV17 MPZ MRPL3 MSH2 MSH6 MST1 MSX2 MT-ATP6 MT-CO1 MT-CO2 MT-CO3 MT-ND1 MT-ND4 MT-ND5 MT-ND6 MTHFR MTMR14 MUC5B MVK MYBPC3 MYD88 MYH3 MYH7 MYL2 MYO5B MYO7A MYOT NAA25 NAGA NAGLU NAGS NAP1L1 NAPSA NBAS NBN NCF1 NCF2 NCF4 NCKAP1 NDUFA1 NDUFA11 NDUFAF1 NDUFAF2 NDUFAF3 NDUFAF4 NDUFAF5 NDUFB3 NDUFB9 NDUFS1 NDUFS2 NDUFS3 NDUFS4 NDUFS6 NDUFV1 NDUFV2 NEFH NEK1 NEUROG3 NF2 NFE2L2 NFKB1 NFKB2 NGLY1 NHERF1 NHERF2 NHERF4 NHS NKX2-1 NKX2-5 NLRC4 NLRP12 NLRP3 NME1 NMU NOD2 NOS1 NOS2 NOS3 NOTCH3 NPC1 NPPB NPR3 NPY NPY2R NR1I2 NR2C2 NR3C1 NR3C2 NR4A3 NRAS NRTN NT5C NT5E NTRK3 NUBPL NXPH1 OCLN ODAD1 ODAD3 ODC1 OPLAH OPRM1 OPTN OR2AG1 ORAI1 ORC1 ORC4 ORC6 OTC OTULIN OTX2 OXA1L OXCT1 OXT P2RX4 P2RX5 P2RY1 PAEP PALB2 PALLD PARN PARP1 PARP9 PAX5 PAX8 PCCA PCCB PCSK1 PCSK9 PDC PDCD10 PDE11A PDE4A PDE4D PDE5A PDE8B PDGFB PDGFRA PER2 PET100 PFN1 PHKB PIGA PIGR PIGT PIGY PIK3CA PIK3R1 PLP2 PMM2 PMP22 PMS1 PMS2 PNKD PNPLA2 POLA1 POLDIP3 POLG POLG2 POMC POMGNT1 PON1 PON2 PON3 POU1F1 POU5F1 POU6F2 PPARGC1A PPM1D PPOX PPP1R2C PPT1 PPY PRDM5 PREPL PRKACA PRKAR1A PRL PRM3 PRNP PROP1 PRPH PRRX1 PRSS1 PRSS2 PRSS57 PRTN3 PSEN1 PSTPIP1 PTEN PTGER3 PTGES PTGIR PTGIS PTGS2 PTH PTPN22 PTPN3 PTPRC PYGM PYY RAG1 RAG2 RAPGEF3 RBCK1 RECQL4 REM1 REN REST RET RFC2 RFX6 RMC1 RNASEL RNF2 RNF6 RPL11 RPL15 RPL18 RPL26 RPL27 RPL35 RPL35A RPL5 RPS10 RPS17 RPS19 RPS24 RPS26 RPS27 RPS28 RPS29 RPS7 RREB1 RRM1 RRM2B RSPH1 RTEL1 RUNX1 RYR1 RYR2 S100A10 S100A8 SAA1 SAG SAR1B SAT1 SCARB2 SCN11A SCN1A SCN4A SCN5A SCN9A SCNN1A SCNN1B SCNN1G SCO1 SCO2 SCT SDCBP2 SDCCAG8 SDHA SDHAF2 SDHB SDHC SDHD SEC24C SEMA3C SEMA3D SERPINA1 SERPINA6 SERPINB2 SERPINE1 SERPING1 SET SETD1A SFI1 SFTPA1 SFTPA2 SFTPB SFTPC SGSH SH2B3 SH2D3C SI SIK1 SIL1 SIRT1 SKIC2 SKIC3 SLC10A2 SLC11A1 SLC12A1 SLC12A3 SLC17A5 SLC18A2 SLC18A3 SLC19A2 SLC19A3 SLC1A3 SLC22A3 SLC22A5 SLC25A1 SLC25A26 SLC25A4 SLC26A2 SLC26A3 SLC26A4 SLC27A5 SLC29A3 SLC2A1 SLC2A10 SLC35A1 SLC35A2 SLC39A4 SLC3A1 SLC40A1 SLC45A2 SLC46A1 SLC4A1 SLC4A7 SLC52A1 SLC52A3 SLC5A5 SLC6A3 SLC6A4 SLC6A8 SLC7A7 SLC9A1 SLC9A3 SLC9A8 SLCO1B1 SLCO1C1 SMAD4 SMN1 SMN2 SMPD1 SNRPN SNURF SOD1 SOD2 SOST SOX10 SOX3 SOX9 SPI1 SPINK1 SPINT2 SQSTM1 SRY SSR4 SST ST3GAL5 ST8SIA2 STAT1 STAT3 STAT4 STAT5B STEAP3 STIM1 STING1 STK11 STMN1 STN1 STT3B STX11 STX1A STX2 STX3 SUGCT SULT2A1 SYCE1L SYNJ1 TAB3 TAC1 TACO1 TACR1 TACR2 TAF15 TARDBP TAT TBCA TBK1 TBL2 TBPL1 TBX1 TBX19 TCF3 TCF4 TCL1A TCN2 TECRL TERT TET2 TFR2 TG TGFB1 TGFBR2 THBS1 THPO TIMELESS TIMMDC1 TINAGL1 TJP1 TLR2 TLR3 TLR4 TLR8 TMEM126B TMEM127 TMPRSS15 TNF TNFRSF10A TNFRSF11B TNFRSF13B TNFRSF13C TNFRSF1A TNFRSF1B TNFSF13B TNMD TNNI3 TNNT1 TNXB TOP2A TOP2B TP53 TPH1 TPH2 TPK1 TPO TRAP1 TRAPPC11 TRDN TREH TREM2 TREX1 TRH TRIM21 TRIP13 TRMO TRMU TRPA1 TRPC7 TRPM8 TRPV1 TSC1 TSC2 TSHB TSHR TSR2 TTR TUBB3 TWNK TYMP TYMS TYRP1 UBAC2 UBE3B UBQLN2 UCN UCN2 UCN3 UCP1 UCP2 UCP3 UFD1 UGT1A1 UGT1A6 UGT1A7 UGT1A8 UGT1A9 UGT2B7 UMPS UNC13A UNC13D USE1 USP8 USP9X VAC14 VANGL1 VAPB VCL VCP VEGFA VHL VIP VPS13A VPS33A VWF WAS WFDC1 WFS1 WIPF1 WT1 WWOX XPA XPC XPNPEP1 XRCC1 ZAP70 ZEB2 ZIC3 ZMYND10 ZNF469

Column: 42003_2020_1190_MOESM3_ESM.xlsx-Ingredient_target-Unnamed_1
Caption: the resultant soup is then orally administered. The passing rates ranged from 0.026 to 0.**3**  Supplementary Data 3
Genes (298): ABAT ABCC1 ABCC2 ABCC8 ABCG2 ACACA ACADM ACHE ACLY ACOX1 ACP3 ADCY2 ADH1A ADH1B ADH1C ADIPOQ ADRA1A ADRA1B ADRA1D ADRA2A ADRA2B ADRA2C ADRB1 ADRB2 AHR AHSA1 AKR1B1 AKR1C1 AKR1C3 AKT1 ALOX12 ALOX5 APBA3 APOB APOD APP AR ATP5F1B AUH BAD BAX BBC3 BCL2 BCL2L1 BIRC5 BMP2 CA2 CACNA1S CALM3 CASP3 CASP7 CASP8 CASP9 CAT CAV1 CCL2 CCNA2 CCNB1 CCND1 CCND3 CD163 CD40LG CDK1 CDK2 CDK4 CDK7 CDKN1A CDKN2A CES1 CHEK1 CHEK2 CHRM1 CHRM2 CHRM3 CHRM4 CHRM5 CHRNA2 CHUK CLDN4 COL1A1 COL3A1 CREB1 CRP CTRB1 CTSD CXCL10 CXCL11 CXCL2 CXCL8 CYCS CYP19A1 CYP1A1 CYP1A2 CYP1B1 CYP2B6 CYP2C9 CYP3A4 DCAF5 DECR1 DGAT2 DIO1 DPP4 DRD1 DRD2 DRD3 DUOX2 E2F1 E2F2 ECE1 ECI1 EGF EGFR EGLN1 EHHADH EIF6 ELK1 EPHB2 ERBB2 ERBB3 ESR1 ESR2 F3 F7 FABP5 FASLG FASN FN1 FOS FOSL1 FOSL2 G6PD GABRA1 GJA1 GOT1 GRIA2 GSK3B GSR GSTM1 GSTM2 GSTP1 HADHB HAS2 HERC5 HIF1A HK2 HMGCR HMOX1 HSD3B1 HSD3B2 HSF1 HSP90AA1 HSPA5 HSPB1 HTR2A HTR2C HTR3A ICAM1 IFNG IGF2 IGFBP3 IKBKB IL10 IL1A IL1B IL2 IL4 IL6 INSR IRF1 ITM2C JUN KCNH2 KDR LACTBL1 LDLR LTA4H LYZ MAOA MAOB MAP2 MAPK1 MAPK10 MAPK14 MAPK3 MAPK8 MCL1 MDM2 MET MGAM MMP1 MMP2 MMP3 MMP9 MPO MT-ND6 MTOR MTTP MYC NCF1 NCOA1 NCOA2 NFATC1 NFE2L2 NFKBIA NKX3-1 NOS2 NOS3 NOX1 NOX3 NOX5 NPEPPS NQO1 NR1I2 NR1I3 NR3C1 NR3C2 NUF2 ODC1 OLR1 OPRD1 OPRK1 OPRM1 PARP1 PCNA PCOLCE PCP4 PDE10A PDE3A PGR PKIA PLA2G4A PLAT PLAU PLB1 PON1 POR PPARA PPARD PPARG PPP3CA PRKCA PRKCB PRKCD PRSS1 PSMD3 PTEN PTGER3 PTGES PTGS1 PTGS2 PYGM RAF1 RASA1 RASGRF2 RASSF1 RB1 RELA RHO RUNX1T1 RUNX2 RXRA RXRB SAA1 SCN5A SELE SERPIND1 SERPINE1 SIRT1 SLC2A4 SLC6A2 SLC6A3 SLC6A4 SLPI SOAT1 SOAT2 SOD1 SOD3 SPP1 SREBF1 STAT1 SULT1E1 TDRD7 TEP1 TGFB1 THBD TIMP1 TNF TOP1 TOP2A TOP2B TP53 TYR UGT1A1 UGT1A8 VCAM1 VEGFA XDH XIAP
